Paper: PMC9046276 (part 2 of 2)
Gene lists read by software from the paper's tables and supplementary files (Rummagene). Names were converted to human gene symbols, whatever the organism studied; row order is not kept.

Column: 41467_2022_29910_MOESM4_ESM.xlsx-HiChIP_targets_DEG-Gene_symbol
Caption: We then used Hi-ChIP profiles to define the direct target genes of each EWSR**1**  Supplementary Data 1
Genes (499): AATF, ABCB4, ACACA, ACAP3, ACSL3, ACTR3B, ADAMTS1, AFMID, AGPAT5, AHCTF1, AKAP12, AKAP3, ANAPC1, ANKRD36, ANKRD37, APMAP, ARHGAP21, ARL5A, ARL6IP1, ASB9, ATAD2, ATG10, ATOSA, ATP1B3, ATP6V0A1, ATXN1, AVL9, B3GNT5, BCL2, BCLAF1, BLOC1S6, BORA, BPHL, BRCA2, BRWD1, BTN2A2, BTN3A1, BTN3A2, BZW1, C17orf58, C19orf12, C21orf58, C3orf52, CABLES1, CALD1, CBR3, CBX4, CBY1, CCDC71L, CCDC77, CCND1, CCT6A, CD44, CDCA7L, CDH19, CDK1, CDK5RAP2, CDKAL1, CDKN2C, CEBPZ, CELF2, CENPK, CENPL, CENPW, CEP128, CEP152, CERS4, CFAP298, CHAF1B, CIT, CKLF, CKS1B, CKS2, CLCN3, CLDN20, CLEC12B, CLEC2B, CLPB, CLTRN, CNKSR3, COL11A1, COPS2, COPS3, CPEB2, CRCP, CREBRF, CREM, CROT, CSRNP1, CTH, CTPS1, CYP4V2, DBF4, DCPS, DCT, DDX11, DEPDC1B, DEPTOR, DHRS12, DHX29, DIP2C, DIPK1C, DIPK2A, DLGAP5, DMD, DNAI4, DNAJB4, DNMBP, DPM1, DSEL, DTL, DUSP1, DUSP4, E2F7, ECT2, EDNRB, EEF2K, EGR1, EID1, EIF1, EIF1B, EIF2AK2, EIF3B, ELL2, ENOPH1, ERC1, ERCC5, ERGIC2, ETF1, ETV5, ETV6, EVA1C, EYA1, FABP7, FAM53B, FARP1, FARSB, FAT1, FBXO5, FBXW7, FGF9, FGFR1, FIGN, FLACC1, FSTL1, FUBP1, FZD3, G3BP1, GABPA, GALK2, GALNT2, GART, GAS2L3, GCNT2, GEMIN8, GEN1, GJB2, GPR108, GPRC5B, GRK5, GRPEL2, GSTK1, GTF2A1, GTPBP4, GULP1, H1-4, H1-5, H2AC11, H2AC12, H2AC13, H2AC17, H2BC11, H2BC17, H2BC9, H3C10, H3C2, H3C3, HAS2, HEBP1, HEG1, HERPUD1, HEY2, HINT3, HIVEP2, HMCN1, HMMR, HNRNPDL, HNRNPF, HNRNPH1, HSP90AA1, HSPA4L, HSPB1, HSPH1, ID4, IDI1, IFI35, IFT56, IGF2BP2, IL6R, IMP4, INTS7, IRF2BP2, IRF4, ISCA1, ITGB8, JHY, KANK1, KLF6, KLHL15, KPNA2, KPNB1, KYNU, LATS2, LCP1, LDHA, LDLRAD3, LEPROTL1, LETM2, LHFPL2, LIAT1, LIMS1, LMCD1, LMLN, LMNB1, LMNB2, LRPPRC, LRRC40, LRRC58, LRRFIP1, LRRTM2, LSG1, LSM5, LZTS1, MAGOHB, MAGT1, MAML3, MAP1LC3B, MBP, MBTPS2, MCM2, MEIS1, MGAT5B, MID1, MIPOL1, MITF, MLPH, MMP16, MN1, MND1, MNT, MRPL39, MRPS17, MSH6, MTAP, MTBP, MTREX, MTRF1L, MXI1, MYC, MYCBP2, MZT1, N4BP1, NAA15, NAGLU, NAT10, NAV2, NCAPH, NCKAP5L, NCOA7, NEDD4L, NFIL3, NLN, NOL11, NR4A2, NSD2, NSD3, NSMAF, NT5DC2, NUDT1, NUDT15, NUP153, NUP42, NUP50, ODC1, ORC2, ORC5, OSBPL8, PAK1IP1, PARN, PARP1, PARP11, PBK, PBX3, PCID2, PCNT, PDE10A, PDE3A, PDE4D, PDLIM3, PDXP, PEMT, PERP, PHIP, PHTF2, PIBF1, PIGA, PKIB, PKP4, PLA2G6, PLEKHH3, PLK1, PLOD2, PLP1, PNN, POGLUT2, POLR1B, POLR1F, POLR3A, PPA1, PPP1CB, PPWD1, PRDX3, PRKAR1A, PSMA1, PSMA2, PSMG1, PSMG3, PSMG4, PTBP3, PTPN13, PTPN21, PTPRG, PTTG1, PTTG1IP, PUS7, PXDC1, RAB17, RAB5C, RAD51AP1, RAMAC, RAN, RANBP2, RASA2, RASGRP3, RBBP4, RBBP8, RCAN2, RECQL, REEP3, RFC2, RFC3, RFC5, RHOB, RHOBTB1, RHOBTB3, RHPN2, RIOK1, RIPK4, RMI2, RMND1, RNASEH2B, RNF145, RO60, RPL35A, RPSA, RRM2, RRP12, RRP1B, RSBN1L, RSL1D1, RTKN2, RUNX2, S100A16, SACS, SCARB1, SCCPDH, SEC14L1, SEC31A, SEMA3A, SEMA6A, SEMA6D, SFMBT2, SFXN1, SGCD, SH3BP5, SH3PXD2B, SH3TC2, SIRT5, SKA3, SLAIN1, SLC12A2, SLC15A4, SLC16A6, SLC20A1, SLC25A21, SLC25A38, SLC25A4, SLC44A1, SLC45A4, SLC7A2, SLK, SMC2, SMC4, SNRPG, SOX10, SOX4, SP4, SPARC, SPDL1, SPHK1, SPPL2B, SPRY1, SPTSSA, SRSF2, SRSF3, SRSF7, SSBP1, SSR3, ST8SIA4, STEAP1B, STK32B, STX16, STYXL1, SYNDIG1, TACC2, TANC1, TBC1D31, TBL1XR1, TCEAL8, TCIM, TCP1, TECPR2, TENT5A, TEX30, TFAP2A, TFB1M, TFB2M, TFRC, THADA, THOP1, TIMP2, TK1, TMCC2, TMEM14B, TMEM234, TMEM237, TMPO, TNFAIP3, TNFRSF19, TOX, TPCN2, TPP2, TPX2, TRA2B, TRIB1, TRIB2, TRIM23, TRMT11, TSN, TSPAN11, TSPAN12, TTC13, TTC21A, TTC32, TTL, TTYH2, TUBA1C, TUT7, UCHL5, UMPS, UNG, URB1, URI1, USP13, USP48, UTP14A, VMA22, VWA1, WBP2, WDHD1, WDR37, WDR4, WDR43, XRCC2, YBX3, ZBTB20, ZC3H13, ZC3H15, ZC3H6, ZCCHC7, ZFAND1, ZHX2, ZKSCAN1, ZKSCAN3, ZNF195, ZNF22, ZNF503, ZNF703, ZNF713

Column: 41467_2022_29910_MOESM4_ESM.xlsx-HiChIP_targets_DEG-Ensembl_ID
Caption: We then used Hi-ChIP profiles to define the direct target genes of each EWSR**1**  Supplementary Data 1
Genes (489): ABCB4, ACAP3, ACSL3, ACTR3B, ADAMTS1, AFMID, AGPAT5, AHCTF1, AKAP12, AKAP3, ANAPC1, ANKRD36, ANKRD37, APMAP, ARHGAP21, ARL5A, ARL6IP1, ASB9, ATAD2, ATG10, ATOSA, ATP1B3, ATP6V0A1, ATXN1, AVL9, B3GNT5, BCL2, BCLAF1, BLOC1S6, BORA, BPHL, BRCA2, BRWD1, BTN2A2, BTN3A1, BTN3A2, BZW1, C17orf58, C19orf12, C21orf58, C3orf52, CABLES1, CALD1, CBR3, CBX4, CBY1, CCDC71L, CCDC77, CCND1, CCT6A, CD44, CDCA7L, CDH19, CDK1, CDK5RAP2, CDKAL1, CDKN2C, CEBPZ, CELF2, CENPK, CENPL, CENPW, CEP128, CEP152, CERS4, CFAP298, CHAF1B, CIT, CKLF, CKS1B, CKS2, CLCN3, CLDN20, CLEC12B, CLEC2B, CLPB, CLTRN, CNKSR3, COL11A1, COPS2, COPS3, CPEB2, CRCP, CREBRF, CREM, CROT, CRYBG1, CSRNP1, CTH, CTPS1, CYP4V2, DBF4, DCPS, DCT, DDX11, DEPDC1B, DEPTOR, DHRS12, DHX29, DIP2C, DIPK1C, DIPK2A, DLGAP5, DMD, DNAI4, DNAJB4, DNMBP, DPM1, DSEL, DTL, DUSP1, DUSP4, E2F7, ECT2, EDNRB, EEF2K, EGR1, EID1, EIF1, EIF1B, EIF2AK2, EIF3B, ELL2, ENOPH1, ERC1, ERCC5, ERGIC2, ETF1, ETV5, ETV6, EVA1C, EYA1, FABP7, FAM53B, FARP1, FARSB, FAT1, FBXO5, FBXW7, FGF9, FGFR1, FIGN, FLACC1, FSTL1, FUBP1, FZD3, G3BP1, GABPA, GALK2, GALNT2, GART, GAS2L3, GCNT2, GEMIN8, GEN1, GJB2, GPR108, GPRC5B, GRK5, GRPEL2, GSTK1, GTF2A1, GTPBP4, GULP1, H1-4, H1-5, H2AC11, H2AC13, H2BC11, H2BC4, HAS2, HEBP1, HEG1, HERPUD1, HEY2, HINT3, HIVEP2, HMCN1, HMMR, HNRNPDL, HNRNPF, HNRNPH1, HSP90AA1, HSPA4L, HSPB1, HSPH1, ID4, IDI1, IFI35, IFT56, IGF2BP2, IL6R, IMP4, INTS7, IRF2BP2, IRF4, ISCA1, ITGB8, JHY, KANK1, KLF6, KLHL15, KPNA2, KPNB1, KYNU, LATS2, LCP1, LDHA, LDLRAD3, LEPROTL1, LETM2, LHFPL2, LIAT1, LIMS1, LMCD1, LMLN, LMNB1, LMNB2, LRPPRC, LRRC40, LRRC58, LRRFIP1, LRRTM2, LSG1, LSM5, LZTS1, MAGOHB, MAGT1, MAML3, MAP1LC3B, MBP, MBTPS2, MCM2, MEIS1, MGAT5B, MID1, MIPOL1, MITF, MLPH, MMP16, MN1, MND1, MNT, MRPL39, MSH6, MTAP, MTBP, MTREX, MTRF1L, MXI1, MYC, MYCBP2, MZT1, N4BP1, NAA15, NAGLU, NAT10, NAV2, NCAPH, NCKAP5L, NCOA7, NEDD4L, NFIL3, NLN, NOL11, NR4A2, NSD2, NSD3, NSMAF, NT5DC2, NUDT1, NUDT15, NUP153, NUP42, NUP50, ODC1, ORC2, ORC5, OSBPL8, PAK1IP1, PARN, PARP1, PARP11, PBK, PBX3, PCID2, PCNT, PDE3A, PDE4D, PDLIM3, PDXP, PEMT, PERP, PHIP, PHTF2, PIBF1, PIGA, PKIB, PKP4, PLA2G6, PLEKHH3, PLK1, PLOD2, PLP1, PNN, POGLUT2, POLR1B, POLR1F, POLR3A, PPA1, PPP1CB, PPWD1, PRDX3, PRKAR1A, PSMA1, PSMG1, PSMG3, PSMG4, PTBP3, PTPN13, PTPN21, PTPRG, PTTG1, PTTG1IP, PUS7, PXDC1, RAB17, RAB5C, RAD51AP1, RAMAC, RAN, RANBP2, RASA2, RASGRP3, RBBP4, RBBP8, RCAN2, RECQL, REEP3, RFC2, RFC3, RFC5, RHOB, RHOBTB1, RHOBTB3, RHPN2, RIOK1, RIPK4, RMI2, RMND1, RNASEH2B, RNF145, RO60, RPL35A, RPSA, RRM2, RRP12, RRP1B, RSBN1L, RSL1D1, RTKN2, RUNX2, S100A16, SACS, SCARB1, SCCPDH, SEC14L1, SEC31A, SEMA3A, SEMA6A, SEMA6D, SFMBT2, SFXN1, SGCD, SH3BP5, SH3PXD2B, SH3TC2, SIRT5, SKA3, SLAIN1, SLC12A2, SLC15A4, SLC16A6, SLC20A1, SLC25A21, SLC25A38, SLC25A4, SLC44A1, SLC45A4, SLC7A2, SLK, SMC2, SMC4, SNRPG, SOX10, SOX4, SP4, SPARC, SPDL1, SPHK1, SPPL2B, SPRY1, SPTSSA, SRSF2, SRSF3, SRSF7, SSBP1, SSR3, ST8SIA4, STEAP1B, STK32B, STX16, STYXL1, SYNDIG1, TACC2, TANC1, TBC1D31, TBL1XR1, TCEAL8, TCIM, TCP1, TECPR2, TENT5A, TEX30, TFAP2A, TFB1M, TFB2M, TFRC, THADA, THOP1, TIMP2, TK1, TMCC2, TMEM14B, TMEM234, TMEM237, TMPO, TNFAIP3, TNFRSF19, TOX, TPCN2, TPP2, TPX2, TRA2B, TRIB1, TRIB2, TRIM23, TRMT11, TSN, TSPAN11, TSPAN12, TTC13, TTC21A, TTC32, TTL, TTYH2, TUBA1C, TUT7, UCHL5, UMPS, UNG, URB1, URI1, USP13, USP48, UTP14A, VMA22, VWA1, WBP2, WDHD1, WDR37, WDR4, WDR43, XRCC2, YBX3, ZBTB20, ZC3H13, ZC3H15, ZC3H6, ZCCHC7, ZFAND1, ZHX2, ZKSCAN1, ZKSCAN3, ZNF195, ZNF22, ZNF503, ZNF703, ZNF713

Column: 41467_2022_29910_MOESM4_ESM.xlsx-siEA_de_novo_H3K27ac_targets-Gene_symbol
Caption: We then used Hi-ChIP profiles to define the direct target genes of each EWSR**1**  Supplementary Data 1
Genes (151): AKIRIN1, ALDH1B1, ALDH3B1, ALPK1, ANXA5, AP5Z1, ARHGEF2, ARMH4, ATG4D, ATP1B1, ATP6V0D1, ATXN1, BBC3, BCKDK, BCL6, BEST1, BHLHE41, CABLES1, CAPS2, CCDC107, CCDC71L, CCNG2, CD59, CDC42EP4, CDS2, CERS4, CHL1, CNIH3, CPEB2, DDIT3, DIPK1C, DMD, DNAI4, DUSP1, EDNRB, EIF1B, EOLA1, EPS8, ETV6, FAM13B, FAM53B, FER, FGGY, FLACC1, FMO4, FOS, FRMD6, FSTL5, GDPD5, GIT2, GNG5, GSTA3, GULP1, H2AJ, HAS2, HECTD3, HEY2, HIBADH, HINT3, HOXC6, HSD17B14, IER5, IPO13, IRS1, ISY1-RAB43, JRKL, JUN, JUNB, KLF3, KLF6, KLF7, LATS2, LYRM9, LZTS1, MAF, MAPKAPK2, MBD6, MBP, MICAL1, MID1, MINDY1, MITF, MNT, MOB3B, MPRIP, MSRB2, MTARC2, MTFR1L, MTMR11, MYCBP2, MYO10, NALCN, NAV2, NCOA7, NDUFB9, PARP11, PKD1L1, PLA2G4C, PLA2G6, PPP1R37, PPP2R2B, PRICKLE1, PTPRJ, PTPRM, RAB28, RALGDS, RASSF8, RBM43, RCAN2, REXO2, RHOB, RHOBTB1, RHOBTB3, SEC14L1, SEMA6A, SETD1B, SGCD, SIRT2, SIRT5, SLC25A4, SLC7A4, SOS1, SOX10, SOX4, SPIN1, STK32A, STK38L, TAX1BP1, TBC1D10A, TBX2, TFAP2A, TMCC3, TMEM117, TMEM185A, TMEM229B, TRIB1, TRIB2, TRMT9B, TTYH2, TUBB4A, TYR, ZKSCAN1, ZNF277, ZNF397, ZNF503, ZNF517, ZNF608, ZNF618, ZNF703, ZNF713, ZSWIM8

Column: 41467_2022_29910_MOESM4_ESM.xlsx-siEA_de_novo_H3K27ac_targets-Ensembl_ID
Caption: We then used Hi-ChIP profiles to define the direct target genes of each EWSR**1**  Supplementary Data 1
Genes (150): AKIRIN1, ALDH1B1, ALDH3B1, ALPK1, ANXA5, AP5Z1, ARHGEF2, ARMH4, ATG4D, ATP1B1, ATP6V0D1, ATXN1, BBC3, BCKDK, BCL6, BEST1, BHLHE41, CABLES1, CAPS2, CCDC107, CCDC71L, CCNG2, CD59, CDC42EP4, CDS2, CERS4, CHL1, CNIH3, CPEB2, DDIT3, DIPK1C, DMD, DNAI4, DUSP1, EDNRB, EIF1B, EOLA1, EPS8, ETV6, FAM13B, FAM53B, FER, FGGY, FLACC1, FMO4, FOS, FRMD6, FSTL5, GDPD5, GIT2, GNG5, GSTA3, GULP1, H2AJ, HAS2, HECTD3, HEY2, HIBADH, HINT3, HOXC6, HSD17B14, IER5, IPO13, IRS1, ISY1-RAB43, JRKL, JUN, JUNB, KLF3, KLF6, KLF7, LATS2, LYRM9, LZTS1, MAF, MAPKAPK2, MBD6, MBP, MICAL1, MID1, MINDY1, MITF, MNT, MOB3B, MPRIP, MSRB2, MTARC2, MTFR1L, MTMR11, MYCBP2, MYO10, NALCN, NAV2, NCOA7, NDUFB9, PARP11, PKD1L1, PLA2G4C, PLA2G6, PPP1R37, PPP2R2B, PRICKLE1, PTPRJ, PTPRM, RAB28, RALGDS, RASSF8, RBM43, RCAN2, REXO2, RHOB, RHOBTB1, RHOBTB3, SEC14L1, SEMA6A, SETD1B, SGCD, SIRT2, SIRT5, SLC25A4, SLC7A4, SOS1, SOX10, SOX4, SPIN1, STK32A, STK38L, TAX1BP1, TBC1D10A, TBX2, TFAP2A, TMCC3, TMEM117, TMEM229B, TRIB1, TRIB2, TRMT9B, TTYH2, TUBB4A, TYR, ZKSCAN1, ZNF277, ZNF397, ZNF503, ZNF517, ZNF608, ZNF618, ZNF703, ZNF713, ZSWIM8

Column: 41467_2022_29910_MOESM6_ESM.xlsx-Fig_3-Unnamed_10
Genes (6): CDK2, ERBB3, IRF4, MERTK, OCA2, PMEL
